Paper: PMC2640357 (part 2 of 10)
Gene lists read by software from the paper's tables and supplementary files (Rummagene). Names were converted to human gene symbols, whatever the organism studied; row order is not kept.

Column: 1471-2105-10-42-S2.xls-Sheet1-exp0_colon
Genes (1937): IFT46 VTA1 TMEM50A VPS16 RRAGC DHRS7 GOSR1 PSMA6 ZDHHC7 FAM50A HDAC3 RNH1 ZDHHC3 PDHB SNRPC TNPO3 MPC2 COMMD8 ALKBH6 PSMD14 PDIA6 TRIM38 COPS5 UFD1 PRPF18 LAMP2 IMMT SS18L2 SMIM19 RPL35A DDX1 FEM1A GOLM2 UBC XPC RAB10 TBK1 KHDC4 ZMIZ1 LLPH CCT6A CERS5 PMF1 GNPDA1 EBNA1BP2 INIP CUL1 PABPC4 RPS27 TES MRPL45 SUPT20H PHF13 MTMR14 SDHB ERCC5 RANBP2 YWHAQ ANP32B PPP6R1 LRRC59 LAMTOR5 BMI1 OPTN ZNF746 ACTR6 SF3B2 HNRNPH2 AUH UBR2 COX6A1 VCF1 TBC1D10B ZBTB11 FAN1 DELE1 EIF2B1 CCNC AUP1 CIAO2B APTX DCAF6 IMP4 TRAPPC3 SELENOK DECR1 ACO1 ZRSR2 TLK2 U2AF1 AP1G1 NRM SEPHS1 ATP6V1E1 LRRC37B ANKRD17 FAM32A CAND1 PPP1CB ZNF207 TMEM147 HSD17B12 EXOC1 HACL1 NARS2 TTC31 CS EIF4EBP2 ATP13A1 RPL9 COPS4 NDUFB10 RAB13 COPS2 TBCA STRADB SNX14 CDKN1B LTA4H ATP6V1G1 EIF3G TSR2 TXNDC12 BCL7B KCTD18 ANAPC15 RBMX CYB561D2 USP8 IDH1 RTRAF EIF3H SNF8 AZIN1 ELOF1 COX7A2L ANKRD46 RPS13 RBM28 PPIH NSMCE4A RPL10A SACM1L GDI1 PELO DDX56 NSRP1 MRPL15 RPL21 BTBD1 AREL1 UBA3 FNTA DAD1 PIGF MAD2L1BP ARPC5L ATP6V1B2 ARFIP2 ZNF622 TAF10 CETN3 RPL36AL ARL8B SNX9 AP5M1 DDX41 IFT88 MRPL9 RPAIN CKLF THOC1 HINT1 HDHD2 TMEM14B ADSS2 HNRNPM RTN4 INTS13 DDX5 AIMP2 VEZT NDUFAF2 CUEDC2 UBE2R2 EEF1G GOLGA5 PDCD10 SETD7 RND3 TALDO1 THAP12 TXNDC11 PTS FHIP1B SNX15 STX8 AP4B1 PSMD1 SNX3 ALS2 WDR3 CSNK1D LCMT1 NDUFA13 HAT1 KIAA2013 PSMD11 FADD RDH14 TMBIM4 RPL6 RWDD4 TRMT10C MALSU1 GLB1 ARL1 MFSD1 WDR73 C1orf198 DUSP12 PSMB7 DNAJA1 THOC2 PIGG YWHAG GSTO1 SLC61A1 NDUFV2 BTBD10 PRPF38B HMGCL SNRPG RPS16 KIFBP LETMD1 RLF NDUFA2 SLC38A2 ATP5F1B DYNLL1 PAPSS1 NIT1 EIF2B2 EIF2S1 ATP5MG MRPS24 PSMA5 ACTR3 RNF14 TSNAX TTC19 H2AZ2 SMARCA5 SAAL1 SERPINB6 COG1 UIMC1 POLR2H TSPYL1 CBLB GINM1 NSA2 SLC25A20 MRPL34 ALG14 NUDC DCP1B DGLUCY ADIPOR2 TAF7 INTS8 EDF1 MRFAP1 COX16 PSMB6 ATAD1 TRIM56 SLC71A1 PWP1 DCK PPIE EIF3E SAT2 MEN1 PDCD7 ALG8 NSF MTA3 MAK16 ZNHIT1 CCDC86 CRLF3 RPP38 TMEM69 CTNNAL1 RANGRF PANK4 NECAP2 RAB2B NUP35 GLG1 LONP2 DLG5 KMT2E LAMTOR3 SCFD1 HNRNPA1 ARPC2 SHLD2 ANKHD1 NIF3L1 MTHFD1 MRPS14 RPL34 AHSA1 UBE2E3 EMC4 DOLPP1 ATP6V0B MTHFS CLTC PSMB2 SRP68 ZNHIT6 TOPBP1 FANCL BRK1 COPZ1 TSTD2 COASY DERA VTI1B USP14 EPS15 ZZZ3 COX20 NDUFB9 LSM14A TOR1A DNAJB11 NGLY1 LDHA RNF103 RPL37A RSPRY1 TGOLN2 ZNF33A CHCHD4 NUP107 VDAC2 RMND5B ABCC10 SURF1 CTBP2 MCCC1 ATXN2 PMPCB ATP2A2 KCMF1 MRPL33 MRPL14 RAB8A BMPR1A RIC8A LAMTOR1 SMG8 CNEP1R1 POLR3C AMY2B SRSF4 PRKRA COX7A2 PSMG3 AGAP1 MRPL23 HNRNPA2B1 PABPN1 SELENOF TASOR HMGXB4 XPO1 RSL24D1 CCNI KDM3A GTF2A2 AATF EIF3A UBQLN2 JOSD1 PDIA5 RPS6 EXOSC10 RANBP6 METTL5 BAZ1B CENATAC ICMT PSMD7 ARFGAP2 PEX11B YIPF6 VRK2 DALRD3 LSM7 TOMM20 INTS12 ZCCHC17 CLPX CNIH1 NHP2 BABAM2 MRPL18 CCNQ C9orf78 SLK ATP1B3 ITGB3BP NFE2L1 NUP214 TXNDC17 CD63 PNPLA8 ZNF706 RPL17 GOT2 FAM156A TMEM184B COX14 RPL35 UBE2Z ARHGEF18 ACTR1B ATP5F1A KYAT3 PGLS RICTOR STAM GORASP1 BTG1 ANKMY2 SDHD RTCB NDUFA5 NGDN CUTA ACAD9 PUM3 SLTM SUB1 SLC25A46 RPS15A MEMO1 MCMBP SEC24B TXNDC5 PHKB UBTD2 FBXW5 COX11 SESTD1 SNRK CYB5R4 CIAPIN1 CDR2 LSM8 BIN3 IRF3 LMBRD1 VPS28 GCC2 AQR KDM1A BCL10 CLPP LUC7L2 C14orf119 CNDP2 GOLPH3 SPATS2L PRPF38A HNRNPLL RNASEH1 MRPL41 CTBS ZNHIT3 SNX6 COMMD1 FEZ2 SKP1 ARL2BP CNOT2 FN3KRP RPL26 SNAP47 UBA52 CTNNBL1 CHIC2 WDR70 TSFM TM9SF1 IER3IP1 CYBC1 MAP2K1 MZT2B CLTA MTR RPS21 IARS1 GOLGB1 COX5B ANXA7 TMEM126B SMPD4 OXA1L MTCH1 DENND6A SND1 PSMA1 MAP3K4 CLPTM1L DCAF12 TSLIG3A UBE2I ARL6IP5 AAMP SOD1 PSME1 HGH1 TMEM258 SDF4 SNAPIN VBP1 MAEA STRAP SNRNP200 TENT4B MGST2 PDPK1 DYNLT3 ATOX1 EIF4A2 RPP25L PSMB1 ARF4 HDGF PDCD2 MPG JTB SMYD2 WDR45B DNMT1 PMS1 RPS25 ACP2 RBM23 BRI3 CALCOCO1 BABAM1 PSMD13 REV3L CEP170B KDELR2 QRICH1 PPP1R2 C18orf21 COX7B NDUFS6 BUD13 PSMB4 CAPN2 ATRAID RIOK2 WDR83OS TRADD CHMP1A MRPL36 SEC24C COA4 GTF2H5 RNF20 ABHD4 TMEM39A SHTN1 ATP6V1H CRBN ATIC FIG4 NDUFA8 PIK3C3 ZNF627 YARS1 LAPTM4A RAP1GDS1 MGST3 NDUFS2 EIF3D DNAJC24 TBC1D15 TUBB4B COX10 RAD17 WRNIP1 RPS29 RCC2 CISD1 TCF20 ZCRB1 RAB7A ZDHHC16 KTN1 EIF4A3 MAPRE2 NDUFC1 HMG20A SEC11A PRDX3 ADPRS DIABLO GRSF1 COA1 PABPC3 TUBB CCT8 WIPF2 AHCYL1 DCTN6 RRAGA NAA35 ASH2L IFNGR2 RPL7 VOPP1 DNAJA3 OFD1 VGLL4 MRPL10 TATDN1 EDEM1 STUB1 RPLP0 KEAP1 TFB1M MRPS6 AP2M1 DERL1 DR1 PTP4A2 NDUFAF6 MRPL20 COX8A MAPK6 TMEM43 PTPRE PRPSAP1 RMC1 DUSP11 CFAP36 UBE2G1 THYN1 POLR2K GLRX5 MICU1 GNPTG HMGN2 URM1 TSG101 NAE1 NCOA6 COQ10B NUDT5 CMTM6 PTDSS1 MRPS27 ARL2 ITGAE ASNSD1 REEP5 RPL30 FIBP METTL17 SPPL2A NDUFB5 PIP4K2C TOMM70 RPL27A HINT2 SERP1 SPRYD3 ANKS1A GAR1 MITD1 MRM2 POGZ CCNH SRP9 ESYT1 GLRX2 VPS72 RPS3A COPB1 MYDGF CCT7 PPP6R3 KIAA0930 RP9 PSMB5 NPC2 RPP21 TIMM9 TM2D3 ATP5MJ ATMIN COX5A TYW1 EIF2A PARN RNF135 DYNC1LI1 UTP6 TRIP10 AEBP2 RAP1B YY1AP1 CTDSP2 WDR26 SP2 XPO6 PRR13 TEX10 NOL7 VEZF1 FASTKD5 PIGP XPA HARS1 TMEM41B LONP1 RNF220 SRSF3 BCAP31 UGP2 PAN2 SELENOS TMEM50B ACTG1 ZCCHC3 TXN RPL36A LRRFIP1 ARPC3 SRP14 COPS7A RNF40 USP15 ZMPSTE24 UTP3 TRIM32 GNG5 RCCD1 COX18 SUZ12 GBF1 RPL11 PNN CDKN2AIP KRT10 COX7C SPCS1 HDHD5 PFN1 RPN2 RIOX1 DPF2 NCOA4 NDUFA12 HEBP1 PPP2R5E RPL19 PSMD12 ERP29 ACTR1A MTREX RPL32 MTPAP PANK2 NDUFB11 EIF3K RNF13 MSRA UPF2 ARHGAP12 NOP58 ITFG1 KHDRBS1 TRAPPC1 HSD17B7 KAT7 MRFAP1L1 GTF2B ECHDC1 NDUFB6 VAMP7 NUDCD3 FAM13B DUS1L EIF2AK3 BMS1 ATXN10 MEPCE TPRG1L CAPNS1 RABEPK DHX32 GRHPR MAN2B2 NUP205 ATP5PD EIF2B4 NDUFA6 ADO RPS15 PREB PINK1 PTPN6 NTAN1 CCDC90B ZC3HC1 FNBP1L RPL13A OXSM SUSD6 BCS1L CIAO2A TPT1 PPT1 NPLOC4 PMPCA TTLL5 VPS4B VPS52 XRCC5 CFDP1 RPS27A C19orf53 POLR2B NAXE ZNF189 FBXW4 HELZ NOP10 DROSHA DPM1 BANF1 SUPV3L1 MXI1 RABGAP1 ALG5 CTDNEP1 GPBP1L1 CHTF8 GNPAT DBI NELFE UTP11 BTAF1 SF3B6 PLRG1 LEPROTL1 HMCES PPP1CC B2M ARF5 DRG1 NUP85 CASP3 IFT20 PLEKHJ1 EIF3I ATP5MF XRCC6 RNF139 ZC3H14 NUDT9 NDUFB2 LGTN POLR2I FUCA2 FBXO30 GYS1 ATP6V0E1 GGCT SCAF8 ATP5F1C PNPLA6 MARK3 CDIPT VPS26A NOL8 FBH1 KARS1 TRIM26 NDUFAF3 EIF4ENIF1 AP2S1 RPS20 BRMS1 CSNK2B GRB2 ATF4 CIB1 POLR3E TTC27 PRORP ADD1 ARHGEF10L LEPROT PSMD8 UBXN2A SNUPN EIF2B5 ANKRD28 FAM193A ABCF1 HYPK ABITRAM NUFIP2 MRPL21 THOC7 PALB2 CCDC12 SYNJ2BP RPL13 PEX3 ATP6AP1 ARMC1 PFDN6 EIF4H TOR1B CCT3 MED15 FAM53C PPP3CB CRNKL1 GABARAPL2 MED17 FOXJ2 RNPEP ADNP SPAG7 RIOK1 YIPF1 R3HDM2 SDCBP TOMM7 C2CD2 PCMTD1 KIDINS220 MRPS7 MKNK1 YPEL5 MIS12 TUBA1B EMC7 GPHRA DEK RBM15 RAB1B DDB1 GTPBP10 ZNF384 PCMT1 DPP8 SUMO4 CYFIP1 RBM5 KXD1 ZNF410 GCN1 CHMP2B PRPF3 TFB2M TOP2B TRIT1 TMA7 CHD1 PSMD2 CIRBP ERLEC1 POP4 TRMT13 MRPL48 TRIAP1 PNPT1 EMC6 MMUT LRRC8D NUP153 ZBTB5 PFDN2 AGTPBP1 MORF4L1 UTP14C UBA5 ANAPC13 COMMD4 CWC15 GLO1 FHIP2A CEBPZ TMX3 AARS1 NAT10 RAN PDCD6 TIMM23 EI24 DCTPP1 HGS MKNK2 PUM1 BFAR HAX1 MTPN UBE2V2 NDUFAB1 RNF7 SEC61G TAF6 SDAD1 RACK1 SKA2 ERGIC3 SEPTIN7 WDR75 CHCHD2 HSD17B10 UBE2D3 SMARCD2 TSPAN17 CCDC28A SIRT7 ATP6V1F SNW1 UAP1 MRPL3 OARD1 VPS8 HNRNPK HMGN4 RPS7 PSMC2 TCF25 DNAJA2 HYAL2 SNRNP27 RSU1 MCU SIRT2 C11orf58 BUD31 STX4 ECD MRPS22 NOA1 AMPD2 MOAP1 PARL SURF4 MTIF2 MRPL51 SUPT5H SPTAN1 BRD3 PPP1R35 RPL8 DPAGT1 NAA10 COA8 MGRN1 PKIG GTPBP6 RPS24 LSM6 BTF3L4 GHITM MRPL32 PIH1D1 PSMD5 WBP2 UPF3B FUNDC2 NRDC STARD7 FBXO34 TMEM208 POLB SYF2 SLC35B2 HIVEP1 HDAC1 TRAPPC4 NPRL2 IQCB1 PFDN5 MRPL37 GPX4 CPSF3 FTSJ3 CDK5RAP3 CNOT11 XKR8 SF3A3 RPL4 LSM3 COX6C GLOD4 COX17 CHAMP1 SEPHS2 SDHA ADAR COPRS TAF1D EIF3L SMARCB1 RPS10 PCBP1 PEF1 MBD4 EIF3M PACSIN2 PIAS1 ZW10 NELFA ATG101 NDUFA11 SCAMP3 BCAS2 ZFYVE16 DDX50 CYREN RPL41 YEATS2 FTL RRP36 MPHOSPH6 COMMD3 MYG1 TXN2 APMAP ISCA2 SMURF2 ENY2 RTL6 BANP PHF10 HNRNPA0 COG2 COQ5 IK SSB RNF34 UXT NDUFA10 SUMF1 RAB32 CNBP MMGT1 JAGN1 BAZ2B PCBP2 PIK3R4 SERINC1 IL10RB DEDD2 NUP37 HEATR5B TXNL1 KATNA1 HSBP1 TENT4A PPP4R1 MTO1 PTTG1IP DNPEP CSTPP1 CDK2AP1 ATP5F1E TBPL1 NDUFB3 SERBP1 STRIP1 UBB SIL1 UXS1 TAF9 UFSP2 LCOR MRPL22 SH3GLB1 NCK2 HIF1A KCTD10 RTCA ZNF664 FBXL12 ETFB PSMA3 DHX30 PPIL3 SCP2 ATP5PB KGD4 YME1L1 YY1 POLR1H ACVR1 RPS19BP1 CDC26 RPL18A FDPS DPM3 SLC15A4 BIRC2 INO80E PPP2R3C KIAA1191 CLIC1 ANAPC4 ALDH9A1 IMP3 RPF2 PSMA4 GORASP2 ERAL1 GNB1 EIF4B SLC4A1AP UQCRB CDC23 PFKL SCAMP2 PRPF8 COXFA4 ETF1 MRPL47 B4GALT5 P4HTM NSUN2 ZBTB21 RPL5 USP4 STXBP3 TMEM184C HNRNPH3 SERTAD2 TDRD7 PPP1R8 LRBA THUMPD1 LRRC40 SLC35B1 PEBP1 METTL13 PRDX1 USP7 CSK SMARCAD1 VPS4A PPIP5K2 NDEL1 NDUFV1 POLR3B DNAJC19 YTHDF2 CHD8 TMEM248 AKR1A1 ADSL PRCP PPP1R15B PDHX TFG KANSL1 EAPP TERF1 CHMP7 PDCL3 EXT2 SMNDC1 TRAPPC2L SUMO3 MRPL52 STAU2 LCLAT1 ARL5A NSMCE1 SRP54 PPP2R2A NUDCD2 RBM4 UBE2E1 NCOR1 LRP10 FIS1 POLR2F HLA-E VMA22 CNOT6 SNX7 RPL15 MRPL53 STAG1 AIMP1 CRTC3 ABCE1 TMEM167A MTDH CAMLG TMEM123 DAP3 HARS2 COG5 DDRGK1 HLA-A ALG2 TERF2IP COG4 CLNS1A DHX33 C5orf15 DRAM2 PUF60 BET1 SUMO2 SLC12A7 MAGED1 DYM TNPO1 CLP1 COP1 LASP1 DMTF1 SMARCE1 HK1 MAP3K11 SEC31A OXSR1 BIRC6 GTF3C3 ELP2 VPS11 FAM8A1 PTRH2 YIF1A VCP RMDN1 NDUFA3 UBP1 OS9 CYTH2 SRSF9 HS1BP3 RINT1 MICU2 CCDC50 TMEM126A GPAA1 SDR39U1 MRPL54 ABHD16A MTX2 HERPUD1 POP5 EIF2AK1 NOL11 PSMD6 MAML1 RNF111 TOMM40 PSMG2 TARS1 TBC1D14 STAMBP CCDC127 TCF12 PRKD2 ANKRA2 MTRES1 STARD3NL SLU7 TSLIG1 PPA1 ANKRD27 MYL6 COA6 CNPY2 RAB9A PTGES3 SLBP STX12 DYNLRB1 NDUFA9 RPS12 ATF7IP AKAP8 C1orf52 NPEPPS CNN2 NACA RPS4X SNRPD2 AAR2 NOP53 DDX47 CHMP4A RBM7 KDM2B STX10 COMMD7 RRP8 RPA2 RPL26L1 PSMC4 NFU1 VPS54 TRMT112 ACOT9 ZFAND5 TMEM87A AKT1 RAF1 NDFIP1 SFT2D1 KANSL2 VAMP8 RAB22A CLOCK NMI NDUFB1 TMEM109 C1orf122 RFC1 ERGIC2 SLC9A6 RPL38 ZNF558 TNFRSF14 RUSC1 RPS5 RHOT1 GTPBP4 TBC1D7 NGRN METTL9 MRPL1 NUB1 COX4I1 CCT4 CMC2 NFKB1 UQCC2 SCYL1 PSMC6 TYK2 SRSF5 BECN1 CDC123 UQCRH RPL27 TM2D2 GTF2E2 INTS3 PRDX6 SERF2 RBPJ CTR9 CREG1 UBL5 PUM2 ATP5MK SSR2 OSTC SPCS2 CEP95 RMDN3 TCERG1 RABGEF1 TNS3 NPTN SLC25A5 CREB3 MRPL46 SUPT7L MICOS13 ZCCHC10 HEBP2 WSB2 UBAP2 BLCAP ELAC2 SAP130 UBAP2L USP33 SLC30A9 ANKRD13A NDUFS4 DYNLT1 NSMCE2 BOD1 CDK4 BTBD6 TRIM41 ACTR10 SEC61B TRAPPC8 GPI JKAMP KAT8 SSBP1 MNT UROD PPIG TAX1BP3 ZNF562 GUSB CFAP298 NIT2 PDLIM1 PGRMC2 UFC1 PUS3 MORF4L2 VDAC3 TTC1 CCDC43 SF3B3 CHMP5 MED19 TBC1D9B SMARCC2 FANCG FSAF1 PITPNB PPP2CA UBE4A MFAP1 PSMC5 ELOVL1 ALG6 NXF1 TNIP1 RNF4 LSM10 ARIH1 MICOS10 SRSF2 KDSR EEF1D CHCHD3 PPP6C UHRF2 NARS1 PJA2 MARCHF7 RPL29 KLHDC2 HBP1 MCUR1 ZCCHC8 RPS18 MRPS11 VPS45 TRPT1 SARNP C1D IAH1 SUN1 RETREG2 ZMAT2 ARPC1B SLIRP GPBP1 NOC3L OPA1 TBP ABI1 PPP1R7 CAPZA1 UBR4 COPB2 TP53BP2 SSR4 MDH1 SDF2 ROMO1 MPHOSPH10 GTF2E1 MDH2 TIMM8B ERH POLR2G CRY1 CLSTN1 LARP7 BLOC1S2 MANBAL DENND10 EXT1 MRPL39 CYB561A3 GPN3 LRPPRC ITGAV SHQ1 UBE2F LYSMD3 ECHS1 SEC13 COPS6 SART1 SLC35B3 EFTUD2 SRP19 OSBPL9 XPOT HADHB CWC27 CGGBP1 NELFB ZNFX1 HEXA TM2D1 PRDX4 PHB2 SYVN1 RPL12 CTDSP1 LSM1 RSAD1 GARRE1 INPP5E COA3 AP3S1 ANKRD49 BAG6 PARK7 KATNIP WASHC5 PDIA3 KRTCAP2 METTL3 MAT2B MRPL49 STOML2 PRKAG1 ACIN1 SCAP AFTPH ILF2 SMIM7 PSMB3 TNFRSF1A LAMTOR2 TMX2 APEX1 FNBP4 MRPS35 TMEM59 R3HDM1 CZIB PPWD1 GOLT1B VPS25 RNF10 UBR5 NUBP1 CNIH4 TRAPPC5 HMBS EIF4A1 RPL3 CPEB2 NDUFS3 NECAP1 DHX29 DDX10 SUCLG1 TMEM183A UTP18 PRDM4 ATP5MC2 GCSH TSEN34 MTCH2 TCTA RPL23A DNM1L NEDD8 TUFM SKIC2 MEA1 POT1 TRIM44 TMBIM6 MRRF NUCLEOLIN HEXB NUP54 GAK C2CD5 ATG14 MMADHC POP7 PI4K2B RAB11FIP5 MCTS1 GNL2 ABCB10 MYH9 HDLBP RPLP1 SHOC2 LRRC47 NISCH RPL23 SF3B4 RAB20 ZFC3H1 IDH3B CSDE1 SARAF TSC1 VPS29 ZNF143 B4GALT3 ARMCX6 SCNM1 IARS2 EIF1B MRPS33 TRIP12 TMEM167B MYD88 CAP1 ATG5 UQCR10 JRKL MUS81 RPL31 PSMC1 TRIP4 HECA ZNF451 DNAJC1 REPS1 FASTKD3 WDR13 BUD23 ARCN1 DNAJC2 MAF1 EMC3 ILKAP SPR SLC35A5 RBBP7 GLT8D1 RNF11 ETFA RPLP2 TRIR MRPL11 MTX1 UQCRFS1 METAP1 WDR12 INTS4 SF3B5 TMEM186 ATP5PF PRICKLE4 FAU TBL2 ACAA1 FAM3C PPME1 RNF149 ACBD6 OXNAD1 GTF3C6 PSMA2 CUL2 LMAN2 FBXO25 NAT9 ISCU RPS17 PIGT MAP1LC3B TMEM60 GUCD1 F8A1 CTCF PAXIP1 TBC1D2B NIPA2 UBR7 DHX16 CSTF3 TMSB10 BRD4 PELI1 RSRP1 DYNC1I2 TMEM14A ZRANB2 TPRKB NECTIN2 MMS19 BRD9 TMEM14C CCAR1 DDX59 DHX36 HPRT1 SHISA5 TXNRD1 ATP6V1D FBXL3 TCEA1 NDUFS5 RPF1 YES1 PARP1 YIPF3 RALA SMDT1 FKBP3 DCTN3 EIF3F PTPN1 LEMD3 KLHL8 USP3 FBXO28 RPS11 DCTN2 FBXO7 SNRNP70 ARL6IP1 VMP1 DNTTIP2 TMED10 FASTKD1 GOLGA4 SMIM12 RPRD1B MFF TUBA1C SRSF7 GPN1 HSD17B4 CMPK1 SNRPA RBX1 TMEM134 NARF SUCO MTRF1L COX6B1 SLC25A3 RPL37 NDUFB4 CALM2 YTHDF1 EEF1B2 C6orf120 GABARAP DYNC1LI2 CRYBG3 TCTN3 GUK1 RPL24 AGL EPC2 RHOG MPLKIP RWDD1 TEX2 BORCS7 SNRNP35 PTPRK MTMR4 LMAN2L SPG21 ZNF263 EEF2 P4HA2 PDZD11 ZCCHC9 UNC50 RPS26 RPS8 CCNDBP1 MRPL40 CCNG1 PITPNA JARID2 RPP30 RAB21 NCSTN RPL14 ZDHHC6 BSDC1 HPF1 NT5C2 CERS2 CARD19 THAP11 C8orf76 H3-3A RBM39 RYBP UQCRQ MRPL27 SLC25A38 UBE2Q2 PITRM1 CBX1 EMC2 COPS3 RBM6 EEIG1 NDUFAF4 MOB4

Column: 1471-2105-10-42-S2.xls-Sheet1-exp0_endometrium
Genes (1937): HMG20A TXNDC11 PROSER1 CLPP PLRG1 EMC6 HNRNPLL SLC35B1 SMURF2 EXOSC8 AP3S1 ANKRD28 EIF4A2 EEF1B2 ERCC3 SLC4A1AP RAP1A MICOS10 MAGED1 GLG1 FOCAD BRD4 UBP1 EXOSC7 TRIM44 MBTPS1 BTBD1 SIN3A EIF4EBP2 ZNHIT6 C1orf52 RNF40 PPP1R13B CUEDC2 USP4 UBQLN4 SLTM HNRNPC DCP1B SRPK1 ZDHHC7 NSMCE2 AP2M1 BET1 BLOC1S4 KCTD10 ANP32B TRA2A RAP1B ZNF260 FCHSD2 UBR4 MTPAP MRPS24 TTC27 DNAJC19 SRP19 SNRPB2 GUK1 TMEM87A UBR7 EBAG9 SS18L1 SMPD4 PPP2R5E MEN1 ZNF766 DNTTIP2 ARHGEF18 BCS1L DARS1 DFFA ITGB3BP SF3B2 RDH14 LEPROT BLOC1S2 RAB1B ZNF384 MRPL14 NXT1 PAAF1 RPL13 CHID1 ATP6AP2 DCTN4 PRKRA RPL27A CCDC127 LRRFIP1 MRPL49 RASA1 CBX1 FADD CNPY2 SRP9 RPL26 COX6A1 PTTG1IP METAP1 FASTKD3 PUS3 FMR1 HSP90AA1 MFAP1 RPS17 VPS37A KATNIP RPL11 PRPF8 SNRPD2 POLR2G PPP6R3 ZSCAN21 ADIPOR2 PSMC2 VPS11 GOT2 GPR107 APIP COA6 MKNK1 NECAP2 RTCB CRNKL1 ZNF622 ACOT13 LAPTM4A TM2D1 PSMA4 AP5M1 BIN3 RINT1 UBE2R2 YTHDF2 DDRGK1 ODC1 RPS16 ALS2 PSMC5 EMC3 SPAG7 COX7C MRPL3 MYG1 BUD23 RTF2 IPO5 PSMC1 TRIM28 IMMT SLC71A1 MAN1B1 GIPC1 RBX1 SEC61G TMX3 NDUFS2 KIF3B ZFAND5 TMEM234 AFTPH XPC PSMB7 MGRN1 AGK PPP1R21 PPIL3 ATXN10 CHCHD2 LUC7L2 POM121 BAZ2B PALB2 PSMD1 AKR1A1 RPS20 XPO6 NUCLEOLIN TMEM134 PSMD7 TWF2 POLR1D EEF2 YY1AP1 CDC37 HMGN4 PPP1R35 GID8 UPRT MYL6 PDHB TXNDC5 MRPS18B RPS4X CAP1 NDUFB3 HDLBP LTAP1 COQ9 LAMTOR1 TSPYL4 GORASP2 RPS25 SLC66A2 CWC15 ZNF664 NELFCD NDUFB6 DEDD2 HMCES WBP2 DUSP14 RPLP0 EIF4A1 THAP12 RPL32 LEPROTL1 COPZ1 APMAP SUPT5H SUCLG1 KIDINS220 COX7B BIRC6 KRT10 CCT4 CDC123 SERINC3 RYBP FBXL5 HYAL2 HMGN1 PRR13 MRPS14 USP33 POLR3E FKBP2 H3-3A WBP11 TMEM50A MTMR4 MRPL20 METTL5 NDEL1 RAD17 MAP3K4 RPL19 PANK4 SLC35A1 ANAPC16 FBL PPP1R8 CYB561A3 TOMM20 DDB1 RPA2 NUP35 TTI2 SCAMP2 VMA22 RNF167 SNF8 GDI1 MRPS2 NCK2 SELENOF ELOVL1 NELFE ACTR10 LRPAP1 UBE2Q2 BABAM2 EIF6 JKAMP ITPA LGTN AEBP2 CYTH2 CMC2 TMX2 PABPC3 COX8A DNM1L TAF1D POLR1C FNBP4 RABGEF1 REPS1 PHB1 WSB2 IFT46 INTS4 TCERG1 NGLY1 TFB2M RPL35 TOMM34 TXN2 THOC1 YIF1A RPL36AL MTX1 ZNF410 JARID2 RPS5 TMBIM4 DNPEP GTF2H5 POLR3B LRRC40 TTLL12 VPS45 ZNF529 UBE2F GTF2E2 HPF1 HMBS SMARCAD1 SNRPG GTF2IRD1 STAU1 GLOD4 TMEM109 DNAJC7 NUP37 ADAR RSL24D1 ERP29 GNL3 DCTN1 PRICKLE4 FRA10AC1 DVL1 WASHC5 VTI1B PIGP QRICH1 CYBC1 PSMD12 TMEM69 PSMD6 GOLGA4 SRSF5 PEBP1 SC5D BAZ1B NIPA2 CETN3 LRPPRC FUBP3 PHF10 CNBP DYNLRB1 CLTC HNRNPH3 TAF10 LARP7 ZC3HC1 UXT MRPL27 ARL2BP ST13 STX8 ARFIP2 PTP4A2 ZNFX1 SMIM19 CLOCK HNRNPA2B1 TTLL5 POLR2B PHC1 ATP6V1G1 DDX56 PSMD14 DUS1L COX17 URGCP MAP1LC3B GPBP1L1 TCEAL8 SYF2 KIAA1191 VPS52 TBPL1 FANCG THTPA SKP1 XPA RAB1A SRSF7 DDX5 RPS18 MBD4 UNC13B NPTN NELFA BTBD10 ATP13A1 MAP2K1 CAPNS1 EIF3D XRCC6 PSMD5 PTGES3 PIH1D1 RPL39 MED17 GPX4 NDUFA6 TRAPPC8 PLD2 SNRNP200 PINK1 MAPK6 TMEM167B PCNP TAF9 RWDD3 ENY2 BIRC2 UTP6 PSMD10 MED15 KHDRBS1 ATIC YAE1 DNAJB6 PIK3R4 PMPCA TDP2 ECH1 CS MDH2 PQBP1 KAT8 PGM1 RPS8 MRPL24 FBXO25 UPF3A CASD1 BSDC1 ITGAE IBTK LTA4H MRPS30 MMADHC PFDN1 PSMB1 GARRE1 BCL10 RUSC1 COPS4 CSRNP2 DIABLO PRDX3 SNAP47 CHMP4A MAML1 ARCN1 RAB11FIP5 MTPN TMEM11 TBK1 SEC24C NIF3L1 NUP85 ARF4 RPL3 CTCF ETF1 VCPKMT DAP3 ACIN1 CUL2 TUFM DEK CNOT10 SMAD4 FAU RPA1 RPL7 TP53BP2 SF3B6 EIF1B PHF2 TMEM39A MRFAP1 MMS19 MARCHF5 PIGG PARL PCMT1 XRCC5 TGOLN2 MICU1 AUP1 RPL35A MIMS2 ARMCX6 RNF11 KIAA2013 VEZF1 CLIC1 POLR1H DYNC1LI1 CCDC12 MRFAP1L1 MRPL48 SDR39U1 EFTUD2 TRMT10C CLPX DPP8 CHCHD4 NIT2 LSM3 DERL2 TEX2 THOC7 RBM4 SNX2 BRD9 TARDBP RAB13 SRP54 SDCBP ATG101 ZNF84 TAF11 FIBP NOSIP NDUFV1 AIMP1 UBE2E1 PARG C2CD5 ICMT CHD1 RPL12 ADNP NIPSNAP2 LAMTOR5 BRD2 BOLA2 AACS UGP2 TTC31 PDCD6 RPL37 GNL2 RWDD1 ZDHHC16 IARS1 ATP1B3 TBC1D14 SPCS1 UPF3B UROD UNC50 KIFBP TOR1A POT1 IQCB1 KHDC4 BECN1 ZNF207 DNAJA1 MAD2L1BP FIS1 PSMA6 NDUFA13 HMGN2 SEC61B PNKP PPIG PPP2R3C ANAPC13 SUMO4 CRADD PGRMC2 DRG1 OS9 IFNGR2 VCP EIF3M ANKRD13A LMBRD1 ERH VPS28 BAG6 SUZ12 RFC1 FBXO30 DYNLT3 PTPN9 FUNDC2 IMP3 CLTA KRR1 GTF2E1 CDC23 R3HDM1 STX12 DCTN2 IGBP1 MTX2 TBCA SERPINB6 NECAP1 RPL5 KDSR RCCD1 ADD1 COA8 PEX3 ZNF212 RPS29 IFT20 TOP2B COPRS UBE2D3 FAM156A INPP5E APTX PJA1 BRI3 CERK ZCCHC8 RANBP9 COG6 AP4B1 CNOT2 KAT7 GNB2 ACAA1 SCFD1 RPS21 RTL6 CHTOP TMEM183A YJU2B STRADA NARS2 MRPS7 URM1 PTRH2 SCAF8 NUP54 HAUS2 RPL9 NT5C3A FUNDC1 TSTD2 FAM177A1 DHX30 RABGGTB SIRT1 MTHFD1 DUSP11 IFT88 AP3M2 NCOR1 DNAJA3 UBA3 GCSH STARD7 ALKBH6 LZTR1 BRK1 GNPTG HDAC1 CHMP7 PSMF1 POLR2J2 RPS15A TRIR SRSF3 APPL2 LAMTOR3 TBC1D9B SEC11A STX10 GTF3C6 TSLIG3A PRPF18 TEX10 NACA MICU2 UFD1 SND1 RPP25L SURF1 MTDH TRIT1 TMEM184B HDHD5 C14orf119 MRPS17 RAB21 TRIP12 BRMS1 USP7 ASNSD1 GUSB TBP RPL30 SARAF EIF3A UPF2 POLR2I EXOC1 ZRANB2 CDK5RAP3 CCAR1 UBE2N TM9SF3 ADIPOR1 PHF13 RPIA CPSF3 ATG14 HSPA8 RSU1 ZMAT2 HNRNPM CHMP5 THUMPD1 FBXW4 PDCD10 SH3GLB1 EIF2AK3 MRPL46 ANKHD1 TTF1 APEX1 GTF2H1 COX6B1 RNF103 RHBDD1 SLC25A20 UBE2Z NUB1 TSPYL1 EEF1G PSMA5 ZCCHC17 SNUPN NDUFV2 DDX47 DHRS7 NDUFA5 POGK SPECC1L LONP2 RANBP2 BTBD6 PI4KA NDUFAF2 FBXW5 U2AF1 GAR1 NSRP1 COX20 INTS14 TUBA1C LEMD3 ANAPC1 UBR2 CAMLG POLD3 PARP4 LONP1 FBXL12 VTA1 RAC1 EIF2A TRAPPC3 RAB18 NDUFA9 PPP2R2A MTO1 EIF2AK1 OBI1 PMPCB SRP68 DMTF1 PHB2 CLSTN1 POGZ RPL14 LMAN2L DYNC1LI2 KDM2B SHOC2 GTF3C3 NFKB1 SVBP SMG8 IMPDH2 RPL23 ANXA7 MRPL1 EAPP PPIL1 FTSJ3 ISCU RWDD4 HNRNPF HNRNPA1 CASP8AP2 HINT1 PPP6C SYVN1 RNF111 MAP4K3 WDR47 MYCBP2 ERAL1 RAB8A SS18L2 SDAD1 C18orf21 LETMD1 TRMT112 ATRAID YTHDF1 AGL SUPT20H SKIC2 CCNH R3HDM2 RPL23A SLC25A5 RPS27 UBR5 PCBP1 RNF5 RPS13 EMC7 CFAP20 HEXB SMARCA5 WDR73 ABI1 CD63 MRPS27 SHISA5 STAMBP IFT25 TCEA1 SESN1 AIMP2 NOP14 SMARCE1 MRPL16 CCDC92 DECR1 SMARCD2 SMARCB1 RPL41 GOLGB1 GOLPH3 DAZAP1 ARMCX5 KCMF1 SMNDC1 TM9SF2 CHMP2A TMEM14B ZNF195 DNAJC2 CCDC59 NCOA4 MARCHF7 TMEM138 KRTCAP2 USP3 STARD3NL PARN VPS16 NEK4 PPP1CC C5orf15 GRSF1 DENND4C VEZT LCMT1 CIAO2A KIAA0753 HMGN3 MEA1 UBE2V2 HSBP1 RING1 PARP1 TXNDC9 ATP2A2 CNOT11 ATP5MC2 MORF4L2 HYPK PPME1 MOAP1 PPT1 RNF14 ABITRAM GABARAP CSTF3 SPCS2 NDUFB1 OSBPL9 GPBP1 BABAM1 RNF149 NHP2 RPL21 UBL5 DDX27 SSR2 PI4KB GMPR2 GRHPR RTRAF KTN1 SRP14 BCAP31 POP7 BTAF1 TOMM70 RNF7 TBC1D10B HAUS4 ATAD1 EIF3F TBL2 SNRNP27 EIF2B1 FAM8A1 CFDP1 TFG DENND10 ATP5MC1 TSLIG1 TTC19 POLD2 PRMT5 UBE4A RCC2 MRPS35 IARS2 RTN4 TGDS CZIB VPS72 MEMO1 FAM3C GNG5 FBXO42 NPLOC4 AP1B1 MRPS23 RNF34 PUM3 TPRKB PPIE ALG2 DHX16 SPG21 H1-10 COPS7A RPF2 MUTYH POLR2K FEZ2 ERLEC1 TMEM41B LUC7L3 CRTC3 TMED7 MSRA ISCA2 SF3B4 MRPS22 DDX59 LSM7 PPP4R1 PRDX4 DCTPP1 MGME1 RBM6 THOC2 DCTN6 CTBP2 TTC1 MDH1 FAM114A2 MKRN2 CYRIB NDUFB4 H2AZ2 COG2 MTCH1 ATP5PB TRIM41 COPS2 ZNF35 ATP5MK SUCO TLK2 GGNBP2 ZNF143 NDUFC1 RPS27A CREB3 CIAO2B SNRK MPLKIP TRAPPC4 HK1 RPL17 DCAF6 ZCRB1 COXFA4 TRPT1 MAEA RIOK2 HAX1 COG1 DUSP12 COX6C MFF SFT2D1 MRPL32 NOL7 EID2 RBPJ HMGXB4 MAT2B MNT UHRF2 RIC8A ARFGAP2 KLHDC2 TBC1D15 CGGBP1 TRAP1 SLIRP SLC61A1 ABCC10 CEP170B RAB11A ANKRD49 SUPV3L1 GLO1 HNRNPDL RNF4 RPF1 CHAMP1 VGLL4 NDUFB7 RANBP6 RPL38 EI24 RPLP1 RPL29 ZNF776 CYREN NXF1 ERBIN GPKOW UBXN2A STK24 SRP72 EMC4 FNTA LRRC59 SCYL1 DYNC1I2 B4GALT5 RBM23 OARD1 SNAPIN EBPL BOD1 AQR HARS1 NSMCE4A GSTO1 KLF10 AHSA1 SDF2 HSD17B10 NDUFB10 B2M ANXA5 COPS5 UTP14C PMS1 AKR7A2 FAM193A FBXO7 POP5 DPM1 EIF2B4 FAM32A STRIP1 NUDT15 C17orf58 MTRF1L PCF11 PCID2 COMMD10 SRSF11 EEF1E1 SOD1 WDR83OS SPPL2A VRK2 TPT1 LSM10 TXNDC12 NUP214 GPHRA GLRX5 AREL1 DERA TMEM147 HSD17B7 CALCOCO1 NFE2L1 PSME3IP1 RNF20 PIP4K2C PDCL3 PPP1R7 KDM1A ZNF274 ZMPSTE24 SNRNP35 NOP58 RNF139 ZZZ3 COX11 SRSF9 RPL6 TXLNA TMEM50B MTRES1 SDHB MIS12 ANKRD27 BNIP2 NSUN2 INTS3 TMEM258 TCF20 ERGIC3 PRPF38A RPL31 ACAD9 BMS1 UTP18 ATP5MJ RPL24 KGD4 KATNA1 EMC2 KANSL1 VCF1 FIG4 NEDD8 MRPS31 CDC26 MRPL10 LRRC42 SNRNP70 SLU7 LCOR MPHOSPH10 METTL3 ADCY6 C12orf57 MOB4 VPS26A WRNIP1 ACVR1 PSMD2 PIGC NAT10 STRAP CDIPT DHX33 PPP1CB UQCRQ SRSF4 CLK3 RPP21 ACTG1 ELP4 DENND6A UBC MANF CHTF8 TMEM167A ZBTB11 OXSR1 RGL2 EPS15 HS1BP3 COMMD3 UBE2I PWP1 ACTR3 NDFIP1 DCAF12 SCAMP3 RPL8 TERF2IP TMEM126A PPP2R1A NAA10 NUP153 ATF4 MRPL33 RABEPK RPS7 ANAPC10 UBA5 NDUFA12 ACP2 RNF130 PRCP GUCD1 TYW1 STXBP3 BRD1 ZNF627 NSMCE1 BUD31 MTA3 NASP GCC2 CXXC1 TYK2 CDC16 PARK7 ASH2L HAT1 TMEM128 MTREX PLEKHJ1 ZMYM4 QNG1 COA4 NUDT9 HNRNPH2 SPTAN1 COG5 COPS6 NIFK COPB2 ALG5 CMPK1 RNF10 SSBP1 NUCB1 ATP6V1D AAMP SLC9A6 CHCHD3 RPS6KC1 PRPF3 CALM2 PSMA1 IPO13 TSEN34 MYD88 ARPC5L GPN3 ATP5PF EIF3G SNRPC PHIP GCN1 ACTL6A FKBP3 CSDE1 PRKAG1 BFAR IPO4 AP1G1 RRAGC SMARCC2 EIF3I ZNF692 PPP2CA TIMM8B PFDN5 DDX10 C2orf42 THAP4 CARM1 HECA FAM53C FASTKD1 RPL37A USP15 RPS11 TMEM9 CCNC SF3A3 CYFIP1 ARPC3 TUBA1B RPL26L1 HSD17B4 YME1L1 CCDC91 VPS29 PDZD11 BTG1 CHD8 RPS15 RNF44 NKRF GOLM2 IER3IP1 RPP38 CSTPP1 DBI SMARCAL1 RPRD1B PIAS1 TMSB10 VPS4B ARF5 DENND5A PDHX DYNLL1 NDUFS4 TSFM RRM2B CCDC90B MRPL22 MTR YIPF6 ARPC2 SLK STUB1 PTK2 WDR70 SRSF2 PSEN1 RETREG2 PKIG GOSR1 CCT7 UQCRB SLC38A2 COMMD8 TOMM7 TIMM9 SLC25A32 UFSP2 UBE2G1 CAPN2 ZC3H15 SDHD LYSMD3 OCIAD1 BTF3L4 PCBP2 WDR3 MRPL18 AAR2 NDUFA3 SMAP1 SH3GL1 GBF1 MRM2 TMEM135 TRIP4 CCT6A DENR SERBP1 PRPSAP2 VPS4A DMXL2 CLP1 CUTA HIVEP1 E2F6 RAB3GAP2 SHQ1 YY1 ZNF562 TMEM186 CCDC43 LSM8 SNRPA DROSHA JOSD1 WDR12 MITD1 VPS8 ABCF1 SACM1L PAF1 TCF25 MMUT SEPTIN7 PDRG1 SNU13 PEX11B PPP1R11 RPL36A RP9 RPL4 PSMG2 RUFY1 PUM1 KAT5 ATP5F1A RBM39 ZSCAN29 KMT2E TRMT13 FLII HELZ MPG RPL15 YARS2 DYNLT1 NDUFA8 BANP COPB1 SCAP RMDN1 DCTN3 LSM1 ZBTB5 SEC13 UBTD2 POLR2F FAM13B NDUFB5 RAMAC COA1 FBXL3 UBE2K NGDN FSAF1 HARS2 NT5C3B PTOV1 ARL5A SP2 ARL8B SEC31A SHLD2 MAPK3 IMPA1 ARIH1 MRPL17 CUL4A PIK3C3 TMEM14A CSK ALG6 NDUFS3 NDUFS5 PHAF1 EIF2AK4 CHMP1A NARS1 ZNF263 RTCA TMEM184C HEBP2 GTF2A2 COX4I1 CCT8 TRAPPC1 SDF4 MLF2 PHF5A NAE1 BUD13 NUP88 SSB TCEAL9 ATP6V1F CRLF3 RAB10 WDR13 ZFAND1 DPF2 GOLGA7 FN3KRP ASF1A DDX50 MEPCE NCOA6 ARMC1 NISCH RIOK1 MCTS1 F8A1 CKLF XPO1 SIRT7 MAK16 SLC39A10 ZRSR2 TRIAP1 COX5A ACADVL NUBP1 RPL18A PABPN1 DAD1 RAB22A PRPSAP1 BCAS2 SAP130 CEP95 ADRM1 UBA1 TPRG1L ATXN2 POLR2H SELENOS SF3B5 ALG8 INIP SIRT2 EIF2B2 OXA1L PSMA2 COMMD1 UBQLN2 EBNA1BP2 COX16 APEH AARS1 TAB2 RLF CRAMP1 ZW10 FAM50A VOPP1 SLC12A7 HSPE1 KANSL2 ATP5F1B OFD1 MZT2B COX10 NDUFS6 ATP5F1E SART1 COMMD7 NDUFB2 NGRN VPS36 SERF2 PSMD11 DDX41 RAB2B TMEM126B TUT4 C1D NOL11 PPP3CB INTS13 ATP5PD IMP4 NDUFAF4 NCSTN STAM SUPT7L CERS5 STX4 MRPS28 RMDN3 CGRRF1 NDUFA10 PSMB2 PDCD2 CRY1 RBMX EIF2S1 CDK2AP1 PRPF39 ABL1 MCMBP MRPS26 ROMO1 ADPRS DNAJB11 HEXA NPEPPS DPAGT1 KARS1 HNRNPA0 CSNK2A2 CNOT6 VAMP7 ZCCHC3 PITPNB NOC3L UBAP2 RARS2 PLOD3 TASOR RAF1 EIF2B5 ZMIZ1 UBE2E3 TAF15 IFT80 CTDSP1 ATF7IP ZNHIT3 ACADM FHIP2A SEC24B OSER1 RNASEH1 VPS25 MTIF2 CNIH1 ATP6V1H WDR26 CWC27 MED11 HPRT1 STRADB CASP9 SLC35B2 NUFIP2 PELO NDUFB11 SUMO2 PUM2 ERCC5 JAGN1 PNPT1 PRORP ABCE1 USPL1 LRRC47 SLC25A3 SCNM1 YES1 SFPQ RPS3A MRPL47 CLNS1A CCNQ NSUN3 PNPLA8 CUL1 AP2B1 SEC22B UTP11 C11orf58 COQ5 CAPZA1 MUS81 PXMP2 FDPS BRD3 JTB SUCLG2 DDX1 HDHD2 PIGT ETFA IDH3B KDM3A MRPS9 SARNP TRAF6 C12orf43 NMRAL1 EPC2 CNPY3 ARAF NSA2 NUP107 SERINC1 EIF3E EIF3L CTR9 USP38 ECD PPP1R15B MORF4L1 ABHD16A PSMB6 MYDGF PSMB4 CRLS1 SLC25A6 ARPC5 LSM14A EIF4ENIF1 TMA7 PSMA3 TOR1B ANAPC15 INTS9 SUCLA2 ANKMY2 SELENOT PDCD7 EARS2 MMGT1 ITGAV EXOSC10 MRPL36 SUN1 GNPAT RSAD1 MRPL54 RPS12 AIDA ZDHHC6 SEC22A ZFC3H1 ATP5F1C ZCCHC10 SMIM7 ATP5MF ATP5MG MCU EIF4H TYW3 TM2D2 HADHB IAH1 PPP1R2 RPL27 ILF2 LSM6 SELENOK ACTR1B DYM RBM28 TMEM14C RHOT1 MAGEF1 RPLP2 RSPRY1 FBH1 SUMO3 C19orf53 RNH1 NOA1 CLASRP VBP1 GHITM NFU1 MRPL9 PAXIP1 GABARAPL2 THAP11 NUDCD2 MTIF3 NOL8 ABI2 SLC30A9 CIAPIN1 NRDC ADSS2 MARK3 PACSIN2 GOLGA5 PANK2 AATF EIF3K NIT1 COX14 TAF6 YWHAQ POLB GPN1 ELAC2 ZNF451 TRIM32 ABHD17A PRDM4 PPP6R1 MTMR14 TARS1 ARHGAP12 USP14 CTNNBL1 RPL34 CLK2 RNF13 HDAC3 HNRNPK CCDC50 ADO TM2D3 TAF7 UTP3 COQ10B TDRD7 SLC35A4 IK PPP4R3B UIMC1 CCNI SNX6 MRPL21 CLASP1 TSC1 HEATR5B SCMH1 EIF4A3 MANBAL PPIP5K2 PJA2 ABCB10 TRIM27 KXD1 GAK MRPL40 SLC35A5 ANKRD10 RPP30 NSUN5 WDR75 LSM2 C6orf120 COX18 EIF3H RNF220 RPS19BP1 TXNL1 MKKS C1orf122 HINT2 RPS24 GLT8D1 TSG101 SNW1 ZNF32 RACK1 NDUFAB1 POLE3 TXN EIF1AX GPATCH1 ATP6V1E1 PREB MRPL53 CCDC86 GNPDA1 IRF3 RBM15 CLDND1 COPS3 TSR2 NTAN1 FHIP1B TIMM13 MRPL23 FBXO34 MRPL52 ATP5ME COX7A2L VPS54 SF3B3 DPM3 RPL10A MRPL45 PSMC6 HGS CSNK2B TMEM248 RPUSD4 SMIM12 ZDHHC3 RRP36 NELFB LAS1L LCLAT1 KCTD18 TMEM222 YEATS2 NUDCD3 RALY MED19 FASTKD5 CHORDC1 YWHAG UBA52 USP8 NDUFA2 CNEP1R1 MRPL39 EDF1 TMEM60 TRIM26 DHX29 LTV1 NECTIN2 XKR5 OXSM INTS12 MCUR1 GTF2B CRBN BANF1 VDAC2 UQCRC2 DDX18 DNAJC24 TOMM40 CTNNAL1 ANKRD17 CAND1 RPS6 MKRN1 BLOC1S1 TMEM59 ATG5 SLC41A3 NCKAP1 CCT3
